Gene lists read by software from the paper's tables and supplementary files (Rummagene). Names were converted to human gene symbols, whatever the organism studied; row order is not kept.

Genes (1509): A2M, A4GALT, AARD, ABCA6, ABCA8, ABCA9, ABCC9, ABI3BP, ABLIM3, ACKR1, ACP5, ACSS3, ACTA2, ACTC1, ACTG2, ADA2, ADAM12, ADAM23, ADAM33, ADAMTS1, ADAMTS10, ADAMTS12, ADAMTS16, ADAMTS18, ADAMTS2, ADAMTS3, ADAMTS4, ADAMTS6, ADAMTS7, ADAMTSL3, ADAMTSL4, ADCY2, ADCY5, ADCYAP1, ADD2, ADGRA2, ADGRB1, ADGRB3, ADGRD1, ADGRG3, ADGRL2, ADH1B, ADH6, ADIPOQ, ADORA1, ADORA3, ADRA1D, AEBP1, AFF3, AGTR1, AHNAK2, AK5, AKAP12, AKT3, ALDH1A3, ALDH1L2, ALKAL1, ALOX15B, ALOX5AP, ALPK2, AMIGO2, AMOTL1, AMPH, ANGPT1, ANGPTL1, ANGPTL2, ANGPTL7, ANK2, ANKRD35, ANKRD53, ANKRD6, ANOS1, ANTXR1, ANXA8, ANXA8L1, AOC3, AOX1, AP3B2, APBA2, APBB1, APCDD1L, APLNR, APLP1, APOC1, APOC2, APOD, APOE, AQP1, AQP9, AR, ARHGAP10, ARHGAP20, ARHGAP24, ARHGEF15, ARHGEF17, ARHGEF25, ARL10, ARL4C, ARL9, ARMCX1, ARMCX2, ARMH4, ARNT2, ARSI, ASB2, ASPN, ATCAY, ATP10A, ATP1A2, ATP1B2, ATP8B2, ATRNL1, AVPR1A, AVPR2, AXL, B4GALNT1, BAALC, BACH2, BARX1, BASP1, BCAT1, BCHE, BCL2A1, BCL6B, BEAN1, BEND5, BEND6, BEX4, BGN, BHLHE22, BHMT2, BICC1, BMERB1, BMP3, BMPR1B, BNC2, BOC, BTBD19, BTK, C14orf132, C16orf89, C1QA, C1QB, C1QC, C1QTNF3, C1QTNF7, C1R, C1S, C1orf162, C1orf54, C3, C3AR1, C4A, C4BPA, C5AR1, C5orf46, C6orf15, C7, C8orf48, CA4, CACNA1H, CACNA2D1, CADM1, CADM3, CALB2, CALCRL, CALD1, CALHM2, CALHM5, CAMK1G, CAMK2A, CAND2, CAP2, CARTPT, CASP5, CASQ2, CATSPER1, CAVIN1, CAVIN2, CAVIN3, CCBE1, CCDC136, CCDC184, CCDC8, CCDC80, CCDC88A, CCDC89, CCIN, CCL11, CCL13, CCL14, CCL18, CCL19, CCL2, CCL21, CCL26, CCL3, CCL3L1, CCL7, CCL8, CCN1, CCN2, CCN4, CCN5, CCR1, CCR2, CCR8, CD109, CD14, CD163, CD1A, CD1C, CD22, CD248, CD300A, CD300C, CD300LB, CD300LF, CD33, CD36, CD37, CD53, CD70, CD84, CD86, CDH11, CDH19, CDH2, CDH23, CDK14, CDO1, CEACAM7, CEP15, CERCAM, CERS4, CES1, CFH, CHI3L1, CHIT1, CHL1, CHN1, CHODL, CHRD, CHRDL1, CHRDL2, CHRM2, CHRNA3, CHRNB4, CHST1, CHST10, CHST11, CHST15, CHST3, CHSY3, CILP, CILP2, CLC, CLCA1, CLCA4, CLDN11, CLDN5, CLEC10A, CLEC11A, CLEC12A, CLEC2B, CLEC4E, CLEC4G, CLEC5A, CLEC7A, CLIC6, CLIP3, CLIP4, CLMP, CLSTN2, CLU, CMKLR1, CMKLR2, CMTM3, CMYA5, CNGA3, CNIH3, CNN1, CNR1, CNRIP1, CNTN1, CNTN4, CNTNAP1, CNTNAP3, COL10A1, COL11A1, COL12A1, COL14A1, COL15A1, COL16A1, COL18A1, COL1A1, COL1A2, COL22A1, COL24A1, COL3A1, COL4A2, COL5A1, COL5A2, COL5A3, COL6A1, COL6A2, COL6A3, COL8A1, COL8A2, COLEC12, COMP, COPZ2, CORIN, CORO2B, CORO6, COX4I2, COX7A1, CP, CPA3, CPEB1, CPED1, CPQ, CPT1C, CPXM1, CPXM2, CPZ, CR1, CRABP1, CRABP2, CRIP2, CRISPLD1, CRISPLD2, CRLF1, CRMP1, CRTAC1, CRYAB, CRYBB1, CSDC2, CSF1R, CSF2RA, CSF3R, CSMD2, CSRNP3, CST1, CST2, CST4, CST6, CTF1, CTHRC1, CTSF, CTSG, CTSK, CTSL, CXCL12, CYBRD1, CYP1B1, CYP21A2, CYP27C1, CYP46A1, CYP7B1, CYRIA, CYS1, CYTL1, DAAM2, DACT1, DACT3, DCHS2, DCLK1, DCN, DCSTAMP, DDIT4L, DDR2, DEMA1, DEPP1, DES, DGKI, DHH, DIO2, DIRAS1, DIRAS3, DKK2, DKK3, DLG2, DLG4, DLX5, DMBT1, DMRTC1B, DNAAF9, DNAJB5, DNAJC5B, DNALI1, DOCK2, DOK5, DOK6, DPEP2, DPP6, DPT, DPYD, DPYSL3, DPYSL4, DRC11, DSEL, DTNA, DTX3, DUOX2, DUOXA2, DUSP26, DYNC1I1, DYNLT5, DZIP1, DZIP1L, EBF2, EBF3, EBF4, ECEL1, ECM2, ECRG4, ECSCR, EDA2R, EDIL3, EDNRA, EEF1A2, EFEMP1, EFEMP2, EFHD1, EFNB3, EFS, EGR2, EHD2, EHD3, ELFN2, ELN, ELOVL2, ELOVL4, EMILIN1, EML1, EMP3, ENOX1, ENPP2, ENTHD1, EPHA3, EPHB6, EPHX3, EPYC, ERG, ERMN, ESR1, EVC, EVC2, EVI2A, EXTL1, EYA2, EYA4, F13A1, FABP3, FABP4, FAM107A, FAM110B, FAM124A, FAM124B, FAM13C, FAM171A2, FAM180A, FAM20A, FAM20C, FAM229B, FAM43B, FAP, FAT3, FAT4, FAXC, FBLN1, FBLN2, FBLN5, FBLN7, FBN1, FBXL7, FBXO17, FBXO27, FCAR, FCER1A, FCER1G, FCGBP, FCGR1A, FCGR2A, FCGR2B, FCGR2C, FCGR3A, FCGR3B, FCN1, FCRLB, FDCSP, FERMT2, FEZ1, FFAR3, FGD5, FGF1, FGF14, FGF2, FGF5, FGF7, FGFR1, FGR, FHL1, FHL5, FIBIN, FIGN, FILIP1, FILIP1L, FLNA, FLNC, FLRT2, FLT4, FMN2, FMO1, FMO2, FMO3, FN1, FNDC1, FNDC4, FOLR2, FOXC2, FOXP2, FOXS1, FPR1, FPR2, FPR3, FRMD6, FST, FSTL1, FSTL3, FXYD1, FXYD6, GABRB3, GALNT14, GALNT15, GALNT16, GALNT17, GAP43, GAPT, GAS1, GAS7, GASK1A, GDF5, GDF6, GEM, GFAP, GFPT2, GGT5, GGTA1, GHR, GIMAP1, GJA4, GJA5, GLI1, GLI2, GLI3, GLIS1, GLIS2, GLIS3, GLRB, GLT1D1, GLT8D2, GNAO1, GNB4, GPBAR1, GPC1, GPC6, GPIHBP1, GPM6A, GPNMB, GPR162, GPR176, GPR68, GPR84, GPR85, GPRASP1, GPSM1, GPX3, GPX7, GPX8, GREB1, GREM1, GREM2, GRIA3, GRID1, GRIK5, GRIN2A, GRP, GSDME, GSTM5, GTF2A1L, GUCA1A, GUCY1A1, GUCY1A2, GUCY1B1, GULP1, GYPC, HACD4, HAMP, HAND1, HAND2, HAPLN3, HAPLN4, HAS1, HAVCR2, HCK, HDGFL3, HECW1, HEG1, HEYL, HGF, HHIP, HHIPL1, HIC1, HIGD1B, HK3, HLA-DOA, HLA-DPB1, HLA-DQA1, HLA-DQA2, HLA-DQB2, HLX, HMCN1, HOMER2, HOPX, HOXC4, HOXC5, HOXC6, HOXC8, HOXC9, HOXD10, HP, HPGDS, HRH2, HS3ST2, HS3ST3A1, HSD11B1, HSD17B14, HSD17B6, HSPA12B, HSPB2, HSPB6, HSPB7, HSPB8, HTR2A, HTR2B, HTRA1, HTRA3, HTRA4, IBSP, IFFO1, IFI44L, IFIT1, IGF1, IGFBP3, IGFBP5, IGFBP6, IGFBP7, IGFL1, IGFL2, IGLON5, IGSF21, IHO1, IL10, IL1R1, IL6, INA, INHBA, INMT, INSYN1, INSYN2B, IQSEC3, IRAG1, ISLR, ISLR2, ISM1, ITGA11, ITGA5, ITGA7, ITGAM, ITGAX, ITGB1BP2, ITGB2, ITGB3, ITGBL1, ITIH3, JAKMIP2, JAM2, JAM3, JCAD, JHY, JPH2, JPH3, JPH4, KANK4, KCND2, KCND3, KCNE4, KCNG1, KCNJ12, KCNJ15, KCNJ5, KCNJ8, KCNK12, KCNK13, KCNK2, KCNK3, KCNMA1, KCNMB1, KCNQ5, KCNT2, KERA, KIAA1549L, KIAA1755, KIF17, KIF1A, KIF26B, KIF5A, KIRREL1, KLF17, KLHL30, KLHL38, KLHL4, KLHL5, KLK8, KLRD1, KRABD3, KRT16, KRT17, KRT6A, KRT6B, L1CAM, LAIR1, LAMA2, LAMA4, LAMP5, LAPTM5, LARP6, LAYN, LBH, LCN2, LDB2, LDB3, LDOC1, LGALS1, LGI2, LHFPL6, LIFR, LILRA1, LILRA2, LILRA5, LILRA6, LILRB1, LILRB2, LILRB3, LILRB4, LIMS2, LKAAEAR1, LMCD1, LMO3, LMOD1, LOC728392, LONRF2, LOX, LOXHD1, LOXL1, LOXL2, LOXL4, LRCH2, LRFN5, LRRC15, LRRC17, LRRC25, LRRC32, LRRC4C, LRRC55, LRRK2, LRRN2, LRRN4CL, LSAMP, LSP1, LST1, LTBP1, LTBP2, LTBP3, LTC4S, LUM, LURAP1, LY6H, LY86, LY96, LYNX1, LYVE1, LZTS1, M1AP, MAB21L2, MAF, MAFB, MAGED4, MAGED4B, MAGEE1, MAGEH1, MAGEL2, MAMDC2, MAOB, MAP1A, MAP1B, MAP2, MAP3K12, MAP6, MAP9, MAPK10, MAPK4, MAPT, MARCO, MASP1, MATK, MATN3, MCC, MCEMP1, MCHR1, MCTP1, MDFIC, MDGA1, MEDAG, MEGF10, MEIS1, MEIS2, MEIS3, MEOX1, MEOX2, METTL24, MEX3B, MFAP2, MFAP4, MFAP5, MFGE8, MFRP, MGP, MIA, MICU3, MILR1, MITF, MLC1, MLLT11, MMP11, MMP13, MMP14, MMP16, MMP17, MMP2, MMP23B, MMP7, MMP8, MMP9, MMRN1, MMRN2, MN1, MNDA, MOV10L1, MOXD1, MPDZ, MPP2, MPPED2, MRAS, MRC1, MRC2, MRGPRF, MRO, MS4A14, MS4A2, MS4A4A, MS4A6A, MS4A7, MSC, MSN, MSR1, MSRB3, MTCL3, MXRA5, MXRA8, MYH10, MYH11, MYL9, MYLK, MYO5A, MYOC, MYOCD, MYOM1, MYOZ3, NACAD, NALCN, NALF1, NAP1L2, NAP1L3, NAV3, NBEA, NCAM2, NCF1, NCF2, NCKAP1L, NDN, NECAB1, NEFH, NEFL, NEFM, NEGR1, NEXMIF, NEXN, NFATC1, NGF, NGFR, NHSL2, NIBAN1, NIPAL4, NKAIN4, NKAPL, NKX3-2, NLGN2, NLGN4X, NLRP12, NNMT, NOG, NOS1, NOS2, NOTCH3, NOVA1, NOVA2, NOX4, NPAS3, NPR1, NPR3, NPTX1, NPTX2, NPTXR, NR3C1, NRK, NRP1, NRP2, NRXN1, NRXN3, NSG2, NTM, NTN1, NTNG2, NTRK1, NTRK3, NTSR1, NUAK1, NUDT10, NUDT11, NXN, NXPH3, OBSL1, ODAM, OGN, OLFM1, OLFM2, OLFML1, OLFML2B, OLFML3, OLR1, OMD, OPCML, OPRL1, OR51E2, OSCAR, OSM, OSMR, OSR1, OTOA, P2RX7, P2RY12, P3H3, P4HA3, PABPC4L, PABPC5, PALLD, PALM, PALMD, PANX2, PAPPA, PCBP3, PCDH10, PCDH7, PCDH9, PCDHA10, PCDHA3, PCDHB16, PCDHB2, PCDHB3, PCDHB4, PCDHB5, PCDHB6, PCDHB7, PCDHGA12, PCDHGA2, PCDHGA3, PCDHGA4, PCDHGA9, PCDHGB4, PCDHGB5, PCDHGB6, PCDHGB7, PCOLCE, PCOLCE2, PCP4, PCYT1B, PDCD1LG2, PDE1A, PDE1B, PDE2A, PDE6B, PDGFC, PDGFRB, PDGFRL, PDLIM3, PDLIM4, PDLIM7, PDPN, PDZD4, PDZRN4, PEG3, PENK, PGM5, PGR, PHACTR3, PHGR1, PHLDA3, PHLDB2, PHYHD1, PHYHIP, PI15, PI16, PIANP, PIEZO2, PIGR, PIK3R6, PILRA, PIRT, PKNOX2, PLA1A, PLA2G2D, PLA2G4C, PLA2G5, PLAAT5, PLAC9, PLAT, PLCXD3, PLEKHO1, PLIN4, PLN, PLP1, PLPP4, PLPP7, PLPPR4, PLXDC1, PLXDC2, PLXNA4, PLXNB3, PLXNC1, PMP22, PNCK, PNMA6A, PNMA8A, PNMA8B, PODN, PODNL1, POMC, POPDC1, POPDC2, POSTN, PPBP, PPEF1, PPFIA2, PPP1R14A, PPP1R1A, PPP1R3C, PPP2R2B, PRAM1, PRDM6, PRELP, PREX2, PRG4, PRICKLE1, PRICKLE2, PRIMA1, PRKAA2, PRKD1, PRND, PRPH, PRPH2, PRR16, PRRX1, PRRX2, PRTG, PSD, PTCH2, PTCHD1, PTGDS, PTGER3, PTGFR, PTGIR, PTGIS, PTH1R, PTHLH, PTN, PTPN5, PTPRM, PTPRN, PTPRS, PTPRU, PTPRZ1, PWWP3B, PXDN, PYGM, PYGO1, QKI, RAB31, RAB34, RAB39B, RAB3IL1, RADIL, RAMP1, RARB, RARRES2, RASGRP2, RASGRP4, RASL12, RASSF2, RASSF8, RBM20, RBMS1, RBMS3, RBP1, RBP7, RBPMS2, RCN3, RECK, REEP2, REG1A, REG3A, RELN, REM1, RENBP, RERG, RET, RFTN1, RGMA, RGN, RGS2, RGS4, RGS9, RHOJ, RIC3, RIMKLB, RIMS1, RNASE2, RND2, RNF150, RNF180, RNF212, ROR1, ROR2, RPRM, RPS4Y1, RRAD, RSPO1, RSPO2, RSPO3, RTL5, RTL8B, RTN1, RTN4RL1, RUNX1T1, RYR1, RYR2, S1PR1, S1PR3, SALL2, SAMD11, SARDH, SCARA3, SCARF2, SCG2, SCHIP1, SCIMP, SCN11A, SCN1B, SCN2B, SCN3B, SCN4B, SCN7A, SCN9A, SCRG1, SCT, SCUBE2, SCUBE3, SDC2, SDK1, SDS, SELE, SELENOM, SELP, SEMA3D, SEMA3E, SEMA3G, SERPINA5, SERPINB2, SERPINE1, SERPINF1, SERPING1, SFMBT2, SFRP1, SFRP2, SFRP4, SFRP5, SGCA, SGCD, SGCE, SGIP1, SHANK1, SHC4, SHE, SHISA2, SHISA3, SHISA4, SHISAL1, SHOX2, SIGLEC1, SIGLEC14, SIGLEC5, SIGLEC7, SIGLEC9, SIRPB1, SIRPB2, SIX1, SLAMF8, SLAMF9, SLC11A1, SLC16A2, SLC17A7, SLC1A3, SLC22A17, SLC24A3, SLC2A14, SLC2A3, SLC37A2, SLC45A1, SLC49A3, SLC4A3, SLC6A17, SLC8A2, SLC9A9, SLFN12, SLIT2, SLIT3, SLITRK3, SLITRK4, SLITRK5, SMARCA1, SMO, SMOC1, SNAI2, SNAP25, SNCA, SNCG, SNURF, SORCS1, SORCS2, SOX10, SOX11, SOX17, SOX5, SPARC, SPARCL1, SPART, SPEG, SPESP1, SPHK1, SPI1, SPOCD1, SPOCK1, SPON1, SPON2, SPP1, SPSB4, SPTBN4, SRPX, SRRM3, SRSF12, SSC5D, SSPN, SSTR2, ST3GAL6, ST6GAL2, ST6GALNAC5, ST8SIA1, ST8SIA2, STAC, STARD8, STEAP4, STK32B, STMN2, STON1, STRA6, STUM, SUCNR1, SUGCT, SULF1, SUSD2, SUSD4, SUSD5, SV2A, SV2B, SYDE1, SYNC, SYNDIG1, SYNE1, SYNGR1, SYNM, SYNPO2, SYPL2, SYT11, SYT12, SYT3, SYT4, TAC1, TACR1, TACR2, TAFA1, TAFA5, TAGLN, TAGLN3, TBX1, TBX18, TCEA2, TCEAL2, TCEAL5, TCEAL6, TCEAL7, TCF15, TCF21, TCF4, TDRD9, TEK, TENM1, TENM2, TENM4, TENT5B, TFEC, TFPI2, TGFB1, TGFB1I1, TGFB2, TGFB3, THBS1, THBS2, THBS4, THSD7A, THSD7B, THY1, TICAM2, TIE1, TIMP2, TIMP3, TLL1, TLR7, TLR8, TM4SF19, TM6SF1, TM6SF2, TMEM100, TMEM119, TMEM121, TMEM130, TMEM132E, TMEM200B, TMEM200C, TMEM204, TMEM233, TMEM240, TMEM255A, TMEM273, TMEM35A, TMEM45A, TMEM47, TMEM52B, TMEM59L, TMEM74, TNC, TNFAIP6, TNFRSF19, TNFSF12-TNFSF13, TNFSF13B, TNFSF4, TNN, TNNI2, TNS1, TNXB, TPM2, TPSAB1, TPSB2, TPSD1, TPST1, TREM1, TREM2, TRIL, TRIM46, TRIM9, TRO, TRPC1, TRPC6, TRPS1, TRPV2, TRPV4, TSHZ2, TSHZ3, TSPAN2, TSPAN32, TSPAN4, TSPYL5, TUB, TUBB2B, TUSC3, TWIST1, TWIST2, TXLNB, TYROBP, TYRP1, UBE2E2, UBE2QL1, UCHL1, UNC5A, USHBP1, USP44, USP51, UST, VAMP5, VASN, VAX2, VCAM1, VCAN, VEGFC, VGLL3, VIM, VIP, VIPR2, VMO1, VSIG4, VSTM2L, VSTM4, VTN, WASF3, WDFY4, WDR86, WFDC1, WNT2, WNT9A, WSCD2, WTIP, WWTR1, XIRP1, YPEL4, ZBED2, ZBTB16, ZCCHC18, ZCCHC24, ZDHHC15, ZEB1, ZEB2, ZFHX4, ZFP82, ZFPM2, ZIK1, ZNF135, ZNF154, ZNF208, ZNF229, ZNF304, ZNF334, ZNF354C, ZNF365, ZNF385B, ZNF385D, ZNF415, ZNF418, ZNF423, ZNF454, ZNF469, ZNF471, ZNF512B, ZNF521, ZNF532, ZNF568, ZNF582, ZNF626, ZNF667, ZNF671, ZNF677, ZNF804A, ZNF835, ZNF843, ZNF853, ZNF880, ZNF883, ZSCAN18, ZSCAN23
Column: 41419_2020_2529_MOESM3_ESM.xlsx-GE_TAGLN_High_vs_TAGLN_Low-fold-Supplementary_table_3_Differentially_expressed_genes_between_TAGLN_high_and_TAGLN_low_COAD
Caption: the two tumor groups at the molecular level (Fig. 7a, b, and Supplementary Table **3**)  Supplementary table 3

Genes (1666): A4GALT, AADACL4, ABCD1, ABHD15, ABR, ACAP2, ACBD4, ACP2, ACP4, ACR, ACSL5, ACSL6, ACSM4, ACTA2, ACTRT1, ADAM12, ADAM17, ADAMTS10, ADAMTS13, ADAMTS20, ADAMTS9, ADCY4, ADCY5, ADCY9, ADGB, ADGRF5, ADGRG2, ADORA1, ADRA2A, AEBP1, AEBP2, AFG2A, AFM, AGA, AGBL4, AGFG1, AGFG2, AGO1, AGPAT4, AHR, AK3, AK5, AK9, AKAP7, AKAP9, AKR1C4, AKTIP, ALG11, ALK, ALKAL2, ALOX12, ALS2, AMOTL1, AMPD3, AMTN, ANK1, ANK2, ANKDD1B, ANKRD13B, ANKRD34C, ANKRD42, ANKRD62, ANTXR1, AOC2, AP1G2, AP1S2, AP5Z1, APBB2, APCDD1L, APCS, APIP, APLNR, APOA4, APOC2, APOC3, ARF6, ARFIP1, ARFRP1, ARHGAP23, ARHGAP33, ARHGAP40, ARHGAP42, ARHGAP5, ARHGAP8, ARHGEF15, ARHGEF18, ARHGEF25, ARHGEF28, ARID1A, ARID2, ARID3A, ARL14EP, ARL5A, ARMC9, ARMH2, ARMH3, ARPP19, ARPP21, ARRDC4, ARV1, ARVCF, ASAH1, ASB8, ASCC2, ASPDH, ASPSCR1, ASS1, ASTL, ASTN1, ATAD2B, ATAD3C, ATG5, ATL1, ATOH8, ATP10A, ATP7A, ATP8A2, ATP8B1, ATP8B4, ATXN10, ATXN1L, ATXN3, AZGP1, AZI2, B3GALNT2, BACE1, BAG4, BATF2, BBIP1, BBS1, BCAS4, BCKDHA, BCL2L13, BCOR, BEAN1, BET1L, BMI1, BMP1, BMP10, BMP2K, BMP5, BMPR1A, BNC2, BNIP3, BOD1L1, BOLL, BPIFB4, BRK1, BSPRY, BTBD1, BTBD18, BTLA, BTN2A1, BTN2A2, BTN3A2, BTNL8, BZW1, C10orf143, C10orf71, C11orf91, C16orf82, C19orf33, C1QL4, C1orf52, C20orf202, C2orf78, C2orf81, C3orf70, C4BPA, C4orf17, C5, C8G, CA11, CA13, CA3, CA6, CAB39L, CABYR, CACNA2D3, CADM1, CALCA, CALCOCO2, CALCR, CALCRL, CALD1, CALHM2, CAMSAP1, CAPZB, CARD14, CARD8, CARF, CARTPT, CASD1, CASP1, CAST, CAV1, CBY1, CBY3, CC2D1B, CCDC138, CCDC144A, CCDC149, CCDC171, CCDC175, CCDC197, CCDC38, CCDC85C, CCDC9B, CCK, CCL4L2, CCM2L, CCN1, CCNE2, CCNG1, CCNG2, CCSER1, CD164, CD1C, CD24, CD300A, CD34, CD55, CD86, CD8A, CD96, CDADC1, CDC27, CDC37, CDC37L1, CDC42BPG, CDCA5, CDH13, CDH3, CDH7, CDHR5, CDK14, CDKN1A, CDKN2C, CDRT15L2, CDS1, CECR2, CEL, CELA2B, CELA3A, CELA3B, CELSR1, CEND1, CENPL, CENPW, CEP15, CEP152, CERCAM, CFAP410, CFAP46, CFAP57, CFAP74, CHAF1A, CHD2, CHD6, CHDH, CHEK1, CHGB, CHRNA1, CHRNG, CHURC1, CIART, CIT, CKMT1A, CLCN2, CLDN10, CLDN23, CLDN24, CLEC12B, CLEC1B, CLEC2D, CLEC2L, CLEC7A, CLK1, CLK3, CLK4, CNNM1, CNNM2, CNOT4, CNOT6L, CNTF, CNTLN, CNTNAP3, COA6, COL10A1, COL5A1, COL5A3, COL6A3, COL8A2, COL9A2, COMMD2, COPS2, COQ10B, COQ2, COTL1, COX6B2, CPAMD8, CPEB4, CPLX1, CPLX2, CRIP1, CRIP3, CRIPT, CRLF2, CRYAB, CSF3, CSF3R, CSPG4, CSRNP1, CSRNP2, CST1, CSTA, CTCFL, CTNNBIP1, CTXND1, CUL3, CXCL16, CXCL3, CXCL5, CXCR5, CYB5R4, CYB5R5, CYLC1, CYP21A2, CYP2C8, CYP4F2, CYP4Z1, CYSRT1, CYYR1, D2HGDH, DBX2, DCAF8, DCAKD, DCBLD2, DCDC2B, DCST2, DDA1, DDIT3, DDN, DEFB104B, DEFB108B, DEFB115, DENND10, DENND11, DENND2C, DENND3, DENND4C, DEPDC5, DEUP1, DGAT2, DGAT2L6, DGCR2, DGKB, DGKE, DGKK, DHX58, DIDO1, DIO3, DIP2C, DISC1, DISP2, DKKL1, DLG1, DMBT1, DMRTB1, DNAAF19, DNAAF2, DNAH6, DNAI7, DNAJB8, DNAJC27, DNAL1, DOCK3, DOK4, DPH3, DPT, DPY19L1, DPYSL3, DPYSL5, DRAM2, DRC12, DTWD1, DTX2, DUOX2, DUOXA2, DUSP2, DUSP7, DUX4, DUXA, DVL1, DYNAP, DYNLT5, DZANK1, E2F2, E2F6, EBF1, ECE2, ECEL1, ECM2, EDN2, EFCAB3, EFCAB6, EFCC1, EFNA2, EGR1, EHD1, EIF1AD, EIF2AK4, EIF2S2, EIF3G, ELAC2, ELF2, ELF3, ELOVL3, EMC3, EMP2, EMP3, ENDOV, ENTREP2, EPB41L3, EPB41L4A, EPHA7, EPHA8, EPHB2, EPS8, EPS8L1, ERAP2, ERBB4, ERC2, ERCC5, ERICH4, ERLIN2, ESRRG, ETF1, ETNPPL, ETV1, ETV3, ETV3L, EVPLL, EVX1, EYA1, EYA2, F11R, F13A1, FAAP24, FABP4, FADS1, FADS2, FADS3, FAM107A, FAM131B, FAM135A, FAM13C, FAM151A, FAM156B, FAM177B, FAM178B, FAM216B, FAM228B, FAM229A, FAM24B, FAM3A, FAM90A1, FAM90A7, FAR1, FARP1, FAT3, FBRSL1, FBXL18, FBXO16, FBXO25, FBXO32, FBXO39, FBXW12, FCGR2C, FEM1B, FER1L5, FERD3L, FHL3, FIBCD1, FKBP9, FLNC, FLOT2, FLRT3, FLT4, FLYWCH1, FMN1, FMO3, FN1, FNBP1L, FNDC3A, FOLR3, FOXO4, FPGT, FREY1, FRG1, FRG2B, FRMD4A, FRMD8, FRMPD1, FRS2, FSIP2, FUT7, FUT8, FXR1, FYRD1, GABARAP, GADD45A, GALNS, GAP43, GAPVD1, GARNL3, GAS2L2, GATA1, GATA4, GATAD1, GATAD2B, GBGT1, GCC2, GDPD5, GFER, GFPT2, GFY, GGT7, GIMAP4, GIMD1, GIPC3, GIT2, GK, GK2, GK5, GKAP1, GLMP, GLYATL2, GLYATL3, GLYCTK, GNGT2, GNPTAB, GOLGA6A, GOLGA6L4, GOLGA8M, GOLGA8R, GOLM1, GPER1, GPR137B, GPR151, GPR31, GPR35, GPR52, GPR62, GPR78, GRAMD1A, GRHL2, GRHL3, GRIN2C, GRK4, GRK5, GRK7, GRM1, GRM5, GSG1L, GSTA5, GTF2A2, GTF2H1, GTF2IRD1, GTPBP8, GUCA1B, GYG2, GZMA, H2AC11, H2AJ, H2BC12, H2BW1, H4C8, HAAO, HACD2, HAP1, HAS1, HAUS7, HBA2, HBEGF, HBP1, HBZ, HCAR1, HECTD2, HECTD4, HEMGN, HFE, HGFAC, HHIPL2, HHLA1, HIF3A, HIGD1A, HIPK4, HK3, HKDC1, HLA-B, HLA-DQA1, HLA-DQA2, HM13, HMBOX1, HMMR, HMOX1, HMX3, HNF1A, HNF4G, HNMT, HNRNPA3, HNRNPLL, HOOK1, HOXB2, HOXC10, HOXC4, HOXD8, HPD, HPS1, HPSE2, HSBP1L1, HSPA12B, HSPA13, HSPA14, HSPB1, HSPB2, HSPH1, HTATIP2, HTRA1, HTRA2, HVCN1, HYAL3, IARS1, ICOS, IDE, IER5L, IFI35, IFIT1, IFITM1, IFNAR1, IFNLR1, IGFL1, IGSF11, IGSF5, IL11, IL12RB1, IL15RA, IL17A, IL18R1, IL1R2, IL1RN, IL21, IL27, IL33, IL33R, IL36B, IL37, ILF3, IMPA1, INF2, ING3, INHBC, INO80B, INPP1, INSIG2, INSYN1, INTS13, INTS8, IQSEC2, IRF8, IRGC, IRGM, IRX3, IRX4, ITGA6, ITGB8, ITIH5, ITPR2, ITSN2, IYD, JADE1, JCAD, JOSD2, JPH2, JPH4, KALRN, KANK2, KATNIP, KCNA1, KCNA2, KCNA3, KCNAB2, KCNC2, KCNG3, KCNH6, KCNH8, KCNJ11, KCNJ15, KCNJ18, KCNK17, KCNK6, KCNMA1, KCNQ1, KCNQ4, KCNT2, KCTD10, KCTD14, KCTD18, KCTD9, KDM4E, KDM6A, KHDC1, KIAA0040, KIAA0825, KIAA1549L, KIAA1671, KIF13A, KIF5A, KIFC1, KIR2DL2, KLC3, KLF14, KLF2, KLF6, KLHDC8A, KLHL27, KLHL32, KLHL6, KLK13, KLRC3, KMT2A, KPLCE, KPNA6, KREMEN1, KRT14, KRT23, KRT25, KRT74, KRT84, KRTAP10-4, KRTAP10-5, KRTAP11-1, KRTAP12-1, KRTAP19-1, KRTAP19-6, KRTAP19-7, KRTAP21-1, KRTAP29-1, KRTAP3-3, KRTAP9-1, KRTAP9-8, KY, L1TD1, L3MBTL1, LAIR1, LAMA2, LAMA5, LAMB1, LAMP2, LARGE1, LASP1NB, LCE3B, LCE3D, LCE5A, LCN12, LDB1, LDLR, LDLRAD2, LEAP2, LEFTY2, LEPROT, LETM2, LFNG, LIFR, LIN52, LLPH, LMBRD1, LMCD1, LMF1, LMO7, LMOD1, LOC100533997, LPAR3, LRATD2, LRFN3, LRIF1, LRRC24, LRRC37A2, LRRC4B, LRRC4C, LRRC63, LRRC74A, LRRN1, LRRTM4, LUZP2, LVRN, LYL1, LYPD2, LYPD4, LYRM1, MAGEB1, MAGIX, MANEAL, MAP3K13, MAP4K3, MAPK1, MARF1, MARK2, MARVELD3, MAT2A, MATCAP2, MATN1, MBNL3, MBTD1, MC1R, MCEMP1, MCHR2, MCPH1, MCTS1, MDH1B, MED23, MEIS1, MELTF, MEOX2, MEST, METTL4, MFGE8, MGAT5, MGLL, MIA3, MIB2, MICAL1, MICAL2, MICU1, MICU3, MID1, MIER3, MINAR2, MINK1, MIPOL1, MKRN2, MKS1, MLPH, MLST8, MLXIP, MMD, MMGT1, MMP2, MN1, MND1, MOSMO, MPL, MPP4, MROH1, MS4A1, MS4A13, MSANTD3-TMEFF1, MSRB2, MSX2, MT1F, MTFR2, MTHFD1L, MTMR2, MTRF1L, MTRR, MUC12, MUC19, MYBPC1, MYEF2, MYH10, MYLK, MYLK4, MYO1B, MYO3A, MYOC, MYOCD, MYOF, MYPOP, MYRFL, NAA25, NAA60, NAALADL2, NAB1, NABP2, NADK, NALCN, NAP1L4, NAPA, NAT14, NBEAL2, NBN, NBPF8, NCBP2, NCOA1, NCOR1, NDOR1, NDUFA12, NDUFA9, NEFM, NEK10, NEK3, NEK4, NEK8, NELFA, NGRN, NHLRC4, NIN, NKAIN2, NKIRAS2, NKX2-1, NKX2-3, NKX2-8, NLGN4X, NLRC4, NME4, NMS, NOC2L, NOG, NOL4L, NOX5, NPAS1, NPSR1, NPTX1, NR1D1, NR2E1, NR4A1, NRIP2, NRXN1, NSD2, NSD3, NSMF, NSUN4, NTN5, NUBP1, NUDCD1, NUDT10, NUDT14, NUDT17, NUDT4, NUGGC, NUP210, NUP54, NUP93, NUPR1, NUTM2B, NWD2, NXNL2, NXPH3, NYAP2, NYNRIN, OAF, OAS3, OC90, OCSTAMP, ODAD1, ODAD3, ODF2, ODF4, ODR4, OGN, OLAH, OLIG1, OR10G9, OR10W1, OR13C3, OR13C5, OR13C8, OR13D1, OR14I1, OR1D5, OR1N2, OR2B6, OR2C3, OR2K2, OR2L5, OR2M4, OR2T4, OR2Y1, OR4A47, OR4D6, OR4F15, OR4F29, OR4S1, OR52D1, OR52M1, OR5AS1, OR5L2, OR5T3, OR5W2, OR6C65, OR6K2, OR8U3, OR9G9, OR9H1, ORAI2, ORM2, OSBPL10, OSBPL5, OSBPL8, OTOA, OTOG, OTULINL, OXER1, OXNAD1, OXR1, OXT, OXTR, P2RX5, P2RY14, P2RY6, PACC1, PACSIN1, PADI1, PADI3, PADI4, PADI6, PAPOLA, PAQR9, PARD3, PARP14, PARP4, PARP6, PATE1, PATE2, PATJ, PAX6, PAX9, PBX1, PBXIP1, PCBP4, PCDH1, PCDH11Y, PCDH19, PCDHA1, PCDHA8, PCDHB6, PCDHB7, PCDHGB7, PCDHGC4, PCK2, PDCD1, PDCD2L, PDCD6IP, PDE10A, PDE4C, PDE4DIP, PDE6G, PDHA1, PDLIM2, PDP1, PEX5L, PEX6, PEX7, PFAS, PGAM2, PGM5, PHETA1, PHF20L1, PHOX2B, PIBF1, PIGB, PIK3R1, PJA2, PKD2L1, PKN2, PKP1, PLCB1, PLCE1, PLCL2, PLD1, PLEC, PLEKHA1, PLEKHA7, PLEKHD1, PLEKHG4, PLEKHH2, PLEKHN1, PLPP7, PLPPR5, PLXNB1, PLXNB2, PLXNB3, PNMA6A, PNMA8B, POLA1, POLM, POLR1C, PP2D1, PPAN-P2RY11, PPEF2, PPFIA4, PPIA, PPIAL4G, PPM1B, PPM1H, PPP1R15B, PPP1R1C, PPP3R2, PPP4R1, PQBP1, PRAG1, PRIM2, PRKACG, PRKAR1B, PRKG1, PRKN, PRM2, PRMT2, PRODH, PROP1, PROSER2, PRR15, PRR20B, PRRG1, PRRX2, PRSS37, PRSS38, PRSS48, PRSS55, PRY2, PSCA, PSEN1, PSG5, PSKH2, PSMB11, PSMB8, PTER, PTF1A, PTGER1, PTGER3, PTGR1, PTPN11, PTPN14, PTPN20, PTPRCAP, PTPRR, PWWP3B, QPRT, QRSL1, RAB11A, RAB11B, RAB19, RAB31, RAB6B, RABEP1, RABGAP1, RABGGTB, RABL2A, RAD21L1, RAI2, RANBP2, RANBP3, RAP1GAP2, RARG, RASEF, RASGRP2, RASL10B, RBFA, RBL2, RBM23, RBM4, RCAN3, RD3, RDH10, RDH13, RDH14, REC114, REG3G, RETN, RETNLB, RFPL3, RFX7, RFX8, RGP1, RGPD1, RGS16, RGS7, RHO, RHOD, RHOF, RHOXF1, RHPN2, RIMBP2, RIMKLB, RIN3, RINT1, RIPPLY1, RITA1, RNASE4, RNASE6, RNASET2, RNF103, RNF114, RNF139, RNF151, RNF157, RNF17, RNF182, RNF213, RNF222, RNF41, ROBO2, ROCK2, ROR2, RPH3A, RPL13A, RPL21, RPL22, RPL28, RPN2, RPS14, RPS17, RPS6KB1, RRM2, RRS1, RSL24D1, RSPH1, RSPO1, RSRP1, RTBDN, RTCA, RTN1, RTP3, RUNX1, RUNX2, RYBP, SACK1A, SAMD4A, SAMD9, SAMD9L, SARDH, SAXO6, SCAMP1, SCG3, SCN10A, SCN5A, SCN8A, SCNN1G, SCT, SEC14L1, SEC22C, SEMA3C, SERF1A, SERP2, SERPINA3, SERPINE2, SERPING1, SETBP1, SETD1B, SETDB1, SFN, SFT2D2, SGMS1, SH2D3A, SH2D5, SH3BP5, SHC1, SHISA9, SHLD2, SHOC1, SIGLEC14, SIGLEC5, SIK1, SIKE1, SIRT6, SKA3, SLC13A4, SLC13A5, SLC14A1, SLC15A1, SLC15A2, SLC16A1, SLC16A10, SLC16A12, SLC16A9, SLC17A4, SLC17A6, SLC19A3, SLC22A24, SLC22A4, SLC24A1, SLC25A27, SLC29A3, SLC2A9, SLC30A6, SLC30A7, SLC34A1, SLC35A1, SLC35D2, SLC35E2B, SLC35E3, SLC35G1, SLC39A12, SLC4A2, SLC60A1, SLC6A8, SLC8A1, SLC9A1, SLCO1B3, SLF2, SLIRP, SLITRK2, SMAD2, SMAD6, SMC1A, SMCHD1, SMG7, SMIM13, SMIM43, SMN1, SMOC2, SMR3B, SMURF1, SNAPC1, SNRNP200, SNX15, SNX20, SNX21, SNX22, SOCS1, SOCS6, SORBS1, SOX11, SOX4, SP110, SP2, SP5, SP7, SPAG9, SPANXB1, SPATA31A3, SPATA33, SPATA45, SPATA46, SPATA7, SPDYE2, SPECC1, SPEF2, SPHKAP, SPI1, SPICE1, SPIN3, SPINK9, SPINT2, SPMIP3, SPRR2G, SPRR4, SPRYD3, SPSB4, SPTBN1, SPTLC3, SPTY2D1, SQLE, SRARP, SREK1IP1, SRGAP3, SRP9, SRRD, SRRM3, SSH1, SSH2, SST, ST8SIA4, STAC2, STAG1, STAG3, STAMBPL1, STAP2, STARD10, STEEP1, STK24, STMN3, STOM, STOX1, STRA8, STRADB, STXBP2, SUDS3, SULT1C2, SULT1C3, SUN5, SYBU, SYCE3, SYCN, SYNE1, SYNM, SYT12, SYT8, SYTL3, SZRD1, TAAR5, TAAR6, TAB1, TAF13, TAFA4, TAGLN, TAMALIN, TAPT1, TAX1BP3, TBC1D1, TBC1D8B, TBX15, TBX18, TCAF1, TCEAL3, TCERG1L, TCF21, TCF7L1, TCP11L2, TDP2, TDRD3, TEC, TESMIN, TET1, TEX44, TFAP2D, TFAP2E, TFF3, TFPI, TGM4, THAP9, THSD7B, TIE1, TIGD3, TIGIT, TIMP4, TIRAP, TKFC, TLL1, TLN1, TM4SF19, TMCO2, TMED10, TMED2, TMEM100, TMEM106A, TMEM128, TMEM132C, TMEM158, TMEM167B, TMEM168, TMEM177, TMEM181, TMEM198, TMEM200C, TMEM201, TMEM213, TMEM220, TMEM239, TMEM25, TMEM273, TMEM60, TMEM68, TMEM71, TMEM79, TMEM88, TMLHE, TMSB4X, TMTC1, TMTC4, TMX4, TNFRSF11A, TNFRSF9, TNNI1, TNRC18, TOMM40, TP53AIP1, TPGS1, TPH1, TPTE2, TRABD2B, TRAF5, TRAPPC2, TRAT1, TRDN, TREM1, TREML1, TRIM3, TRIM37, TRIM44, TRIM45, TRIM67, TRIP13, TRIP4, TRMT11, TRMT44, TRMT61A, TRPA1, TRPC6, TRPM6, TRUB1, TSC22D4, TSHZ2, TSNARE1, TSPAN32, TSSK3, TSTD3P, TTC1, TTC21A, TTC27, TTC39C, TTLL1, TUBB3, TUBGCP5, TUSC3, TUT4, TWIST1, TXNDC16, TXNRD1, UAP1, UBE2D4, UBE3A, UBE3B, UBL4A, UBR2, UBXN10, UCKL1, UHMK1, UNC119B, UPF3A, UPRT, USF3, USP17L7, USP26, USP32, USP4, USP43, USP47, USPL1, UTP14A, UTP15, UTS2, VAMP4, VAMP8, VANGL2, VAT1, VAT1L, VAV2, VCAN, VCF2, VHLL, VMAC, VPS26C, VPS50, VPS54, VSIG2, VSTM1, VSTM2A, VSX1, VSX2, VWA3A, VWA5A, VWDE, VXN, WDCP, WDFY3, WDFY4, WDR36, WDR55, WDR5B, WDR64, WDR76, WDR87, WDTC1, WFDC6, WHR1, WLS, WNK2, WNT1, WNT5B, WNT8A, WNT9B, WWOX, XAF1, XAGE5, XKR4, XKR6, XPNPEP3, YIPF3, YWHAQ, ZBED4, ZBP1, ZBTB14, ZBTB21, ZBTB24, ZBTB26, ZBTB5, ZC3H11A, ZC3H12D, ZC3H18, ZDHHC13, ZDHHC18, ZDHHC20, ZFP2, ZFPM2, ZFYVE21, ZGLP1, ZIC1, ZIC2, ZMIZ2, ZMYM6, ZNF10, ZNF143, ZNF160, ZNF17, ZNF214, ZNF215, ZNF233, ZNF239, ZNF26, ZNF280B, ZNF281, ZNF284, ZNF296, ZNF320, ZNF34, ZNF343, ZNF358, ZNF365, ZNF367, ZNF382, ZNF385C, ZNF419, ZNF43, ZNF431, ZNF461, ZNF468, ZNF490, ZNF506, ZNF512, ZNF525, ZNF540, ZNF562, ZNF568, ZNF587B, ZNF605, ZNF606, ZNF607, ZNF608, ZNF641, ZNF658, ZNF671, ZNF672, ZNF69, ZNF705A, ZNF711, ZNF714, ZNF747, ZNF750, ZNF75D, ZNF764, ZNF778, ZNF789, ZNF804B, ZNF841, ZNF843, ZNF844, ZNF91, ZNHIT6, ZSCAN18, ZSCAN25, ZSWIM4, ZXDA, ZXDC, ZYG11A
Column: 41419_2020_2529_MOESM2_ESM.xlsx-Sheet1-Unnamed_5
Caption: changes were also observed in TAGLN-depleted RKO cells (Fig. 5c, d and Supplementary Table **2**)  Supplementary table 2

Paper: PMC7214449 (part 1 of 2)
